Gene lists read by software from the paper's tables and supplementary files (Rummagene). Names were converted to human gene symbols, whatever the organism studied; row order is not kept.

Genes (11): EGFR FBXW7 MAP3K1 NF1 ERBB3 TP53 GATA3 KMT2C PIK3CA ESR1 CDH1
Column: 10549_2025_7857_MOESM7_ESM.xlsx-Supp_Table_4-Gene_ID

Genes (9): CDH1 GATA3 PIK3CA KMT2C MAP3K1 ERBB3 ESR1 TP53 NF1
Column: 10549_2025_7857_MOESM7_ESM.xlsx-Supp_Table_4a-Gene_ID

Genes (10): ERBB3 MAP3K1 TP53 KMT2C ESR1 PIK3CA AKT1 RB1 CDH1 GATA3
Column: 10549_2025_7857_MOESM7_ESM.xlsx-Supp_Table_5-Gene_ID

Genes (5): GATA3 PIK3CA CDH1 TP53 MAP3K1
Column: 10549_2025_7857_MOESM7_ESM.xlsx-Supp_Table_6-Gene

Genes (6): PIK3CA ESR1 TP53 CDH1 MAP3K1 GATA3
Column: 10549_2025_7857_MOESM7_ESM.xlsx-Supp_Table_6a-Gene

Paper: PMC12689781
